Paper: PMC10577013
Source: Rummagene, which extracts columns of genes from supplementary tables. Genes are given as human symbols even where the study used another organism, and not in the table's order.

Column: SJWEH-49-145.nxml--Protein
Caption: adhesion molecule 8; HAOX1, hydroxyacid oxidase 1; TF; and CA5A, carbonic anhydrase 5A, mitochondrial (**table 3**)  Differentially expressed proteins in serum in relationship to exposure to respirable crystalline silica analyzed using linear models (during work, cross-sectional analysis, N=64) and linear mixed-effects models (during work and after vacation, longitudinal analysis, N=125). The proteins significant in both analyses are marked in bold. None of the associations between RCS exposure and measured proteins remained statistically significant after adjustment for multiple testing. (Bonferroni threshold, 0.05/92=5.4 *10-4) [SE=standard error.]R2(%) aLOX-1CEACAM8HAOX1TFCA5APAR-1
Genes (6): AMBP, DKK1, HAO1, IL36R, KITLG, SPON2
